Source: Rummagene, which extracts columns of genes from supplementary tables. Genes are given as human symbols even where the study used another organism, and not in the table's order.

Genes (34): CTCF, ETV6, RARA, KLF14, ETV7, PRDM6, MYCN, ZFX, BACH1, FOXG1, OTX1, PITX2, RARB, HMGA1, TCF4, TBX21, MAX, FOSB, WT1, FUBP1, XBP1, E2F6, IKZF1, E2F7, E2F3, MLX, MEF2B, MEF2D, PAX5, MEF2C, SOX10, FOXP1, MEF2A, TAF1
Column: 13059_2020_1987_MOESM2_ESM.docx-0-motif_ID
Caption: used DNA sequences of 700 true anchors and performed class activation map (CAM) visualization [**2**]  Additional file 2: Table S1. Motifs found in loop anchors

Paper: PMC7098089
